Gene lists read by software from the paper's tables and supplementary files (Rummagene). Names were converted to human gene symbols, whatever the organism studied; row order is not kept.

Genes (8): ATP5PF, F10, F2, F3, F5, F7, F8, F9
Column: main.nxml-Table_2-Test_function

Paper: PMC11133758
